Paper: PMC6393472
Gene lists read by software from the paper's tables and supplementary files (Rummagene). Names were converted to human gene symbols, whatever the organism studied; row order is not kept.

Column: 41598_2019_39770_MOESM1_ESM.docx-0-Abbreviation
Caption: were analysed separately to dissect the crosstalk between both cell types (Fig. 2, Tables **S3**)  Supplementary Information
Genes (25): ACTA2, ARID1A, BUB1B, CASP1, CDH1, CDKN1C, CLU, COL1A1, COL3A1, ELP3, EML1, EP300, FBXL16, FGF7, FLG, IVL, PDCD6, TGFB1, TNC, TOLLIP, VWA5A, WRN, ZBTB10, ZFR, ZNF25

Column: 41598_2019_39770_MOESM1_ESM.docx-1-Abbreviation
Caption: were analysed separately to dissect the crosstalk between both cell types (Fig. 2, Tables **S3**)  Supplementary Information
Genes (27): ACTA2, ACTB, ANGEL2, ANXA3, ANXA5, ARID1A, B2M, BUB1B, C1QA, C1QB, COL1A1, COL3A1, FN1, GAPDH, HPRT1, LAMB3, MRPL43, POLRMT, RPLP0, SIRT1, SIRT3, SIRT6, TFAM, TFB1M, TFB2M, YWHAZ, ZMPSTE24

Column: 41598_2019_39770_MOESM1_ESM.docx-2-Abbreviation
Caption: were analysed separately to dissect the crosstalk between both cell types (Fig. 2, Tables **S3**)  Supplementary Information
Genes (31): C1QC, C1S, C3, C3AR1, C5AR1, CCR1, CD14, CD163, CFH, CX3CL1, CXCL16, CXCL8, FCER1G, FCGBP, FCGR1A, FCGR2A, FCGR3B, GFAP, IL6, LTF, LYZ, MBP, PANX1, S100A8, S100A9, TLR2, TLR4, TMEM135, TMEM33, TNF, TOLLIP

Column: 41598_2019_39770_MOESM1_ESM.docx-3-Abbreviation
Caption: were analysed separately to dissect the crosstalk between both cell types (Fig. 2, Tables **S3**)  Supplementary Information
Genes (28): ARL6IP6, BUB1B, CALB1, EP300, FOXO1, GFAP, GSTA1, HSF1, JAKMIP3, LMNA, LMNB1, LMNB2, MBP, MRPL43, NDUFB11, POLRMT, RNF144B, SCN2B, SIRT1, SIRT3, SIRT6, SNAP23, TFAM, TFB1M, TFB2M, TXNIP, VPS13C, ZMPSTE24

Column: 41598_2019_39770_MOESM1_ESM.docx-4-Abbreviation
Caption: were analysed separately to dissect the crosstalk between both cell types (Fig. 2, Tables **S3**)  Supplementary Information
Genes (25): ACTA2, ARID1A, CSF2, CXCL8, ELAVL1, EP300, FN1, FOXO1, HGF, HSF1, IL6, LSM5, MMP1, MMP3, PHF3, POT1, RAP1A, SMAD2, TERF1, TGFB1, TINF2, TNC, TPP1, VEGFC, ZFR

Column: 41598_2019_39770_MOESM1_ESM.docx-5-Gene_Name
Caption: were analysed separately to dissect the crosstalk between both cell types (Fig. 2, Tables **S3**)  Supplementary Information
Genes (19): ACTA2, CDH1, CSF2, CXCL8, FGF7, FLG, FN1, HGF, IL6, IVL, LAMB3, MMP1, MMP3, RPLP0, TGFB1, TNC, TNF, VEGFC, YWHAZ
